Paper: PMC6085557
Gene lists read by software from the paper's tables and supplementary files (Rummagene). Names were converted to human gene symbols, whatever the organism studied; row order is not kept.

Column: main.nxml--Gene_symbol
Caption: analyzed using TaqMan probes (Thermo Fisher Scientific) specific to OCT4, NANOG and SOX2 genes (**Table 1**)  List of TaqMan probesOCT4SOX2NANOGTLHX1PAX2GATA3HOXB7HPRT1GAPDH
Genes (10): GAPDH, GATA3, HOXB7, HPRT1, LHX1, NANOG, PAX2, POU5F1, SOX2, TBXT
